Paper: PMC11249047
Gene lists read by software from the paper's tables and supplementary files (Rummagene). Names were converted to human gene symbols, whatever the organism studied; row order is not kept.

Column: v1.xml-Table_1-Mutation
Genes (7): ABCA12, PNPLA1, VPS33B, SPINK5, NIPAL4, PHYH, ABHD5
